Paper: PMC12008616
Source: Rummagene, which extracts columns of genes from supplementary tables. Genes are given as human symbols even where the study used another organism, and not in the table's order.

Column: mmc1.xlsx-Table_S3-Unnamed_2
Genes (928): NEDD4L PSMA2 CEACAM5 VTN PTX3 SLC30A7 CCNY TSPAN15 SLC29A2 RHOF CYFIP1 MBLAC2 CHMP6 STX3 PGD PSMC3 SCAMP4 RAB5B LGALS1 HSP90B1 MAN1A1 RAB14 FLNC KPNB1 COPG1 RAB11B PSMC5 ALDH9A1 SERPINH1 EGFR GPC1 BZW2 PSMB2 PSMC1 ANXA6 PTPRK EIF4G1 CSE1L TSPAN13 COL18A1 SLCO4A1 DPP4 TMEM248 PSMD13 NCSTN CANT1 TMEM59 ANOS1 FLG TSPAN5 GJA1 SLC12A2 SLC38A12 GPRC5A TM9SF3 ITGB4 OCLN VCP SLC4A2 EZR CTNND1 FASN ARG1 SLC3A2 CLTC CNP GLA ATP1A1 DPEP1 CHMP4B MFGE8 F5 P4HB SLC23A2 GFUS GOLIM4 PSMB1 SDC4 STXBP1 TOM1 KRT18 SQSTM1 NDFIP2 RSU1 TGM3 SEMA7A NPEPPS RPN2 MYL1 PLA2G7 CLEC11A BNIP3L EVA1A YWHAH DNAJB2 ITGA3 S100A10 A2M GLT8D1 SDC1 PSMD2 CDH6 GPRC5C TMEM185B EFHD2 CLDN12 GARS1 YWHAZ DIP2B CALR DHX15 LAMP1 MYL11 C4A LAPTM4A CTSC SLC7A1 S100A6 TMBIM1 CASP14 RUVBL2 SLC5A3 HRNR PPP2R1A HPRT1 TMEM92 AHNAK ANTXR2 RAB7A STX6 PPP2CA APH1A GOLGA7 IMPDH2 DSP TNFRSF10A ARL6IP5 NQO1 CACNA2D1 TTN DYSF TNFRSF10B PACC1 CLSTN1 EIF3B M6PR REEP6 PSMA4 SLC19A1 EFEMP1 TJP1 TMEM179B ALDH1A3 RABAC1 APMAP PTGFRN GALNT2 GFPT1 RPL13A CPN1 AHSA1 DDX3Y ANXA2 EIF2S3B GNG12 SVIP YIPF3 G6PD AIDA TM9SF2 PDIA3 FGB CAPZA2 SRPX LAMB1 F10 MACF1 RAB4A TPBG PSMA7 NAMPT ATP6V0A2 CD63 EIF4A1 ARHGDIA ATP6V1E1 PXDN CCT3 COL1A2 YWHAQ LRP10 PTGS2 DSG2 AMY1B BNIP3 FLOT1 MUC5B AP2B1 MTHFD1 NME2 DNAJC5 MYH9 ITGB6 WDR18 LPAR1 GABARAPL2 ADGRE5 S100A16 ATP9A ADGB TACSTD2 SIRPA CDK1 HSPD1 ATP6V1H TMEM51 EEF2 SERPINA7 NEO1 PFN2 MAP1LC3B2 APRT CKM TMEM106B PARP4 PRSS1 STX2 TMED9 TUBA1C TINAGL1 FABP5 MPZL1 SURF4 APOC3 SEC23B SYPL1 CLDN5 CD151 ARPC4 FGA NHERF2 MAP4K4 KPNA2 KRT2 CD320 B2M CSNK2A1 ODF2 TSPAN9 ACP2 VPS25 ENO1 NDRG1 TSPAN4 JUP PDCD6 ITGA6 SLC44A2 ITGA5 TMED1 COPS3 SLC35A1 SCPEP1 SERPINF2 EIF3F TNIP1 AGTRAP ANTXR1 GAA CDC42 IGF2R RFTN1 ADGRL2 ATP1B1 PNP TPD52L2 SLC16A7 HSPA1A SYNE2 CAB39 TMEM63A TFG FABP4 ARL6IP1 MUC5AC VANGL1 PLXNB2 RAN APOH H1-4 TMEM9 LMAN1 COL12A1 TPI1 PTTG1IP LCP1 NRSN2 PGAM1 PROM1 IPO5 PLOD2 ADAM15 SEC24C RAB21 RPS3 SNX3 PROS1 F11R EPCAM FTH1 VAMP7 MARCKS FGG SPTBN1 AFP PLOD3 CA9 CDCP1 DAG1 STX8 MYOF PRNP CFL1 RPS26 ANXA5 HYOU1 PTPRA VPS35 SUPT16H ITGB1 TTYH2 KCNMA1 TALDO1 ENPP4 FN1 LAMTOR1 ITGAV SLC1A5 NRAS DMBT1 RAB9A GOT1 RAB6A ILF2 DHX9 CRABP2 CHMP1B GJC1 ACTN4 PARK7 ATP6AP2 PLS3 DNAJA2 AHSG HAPLN1 SLC35E1 APOE HGS PLXNA1 GNB2 KRT10 TRPM4 C3 EIF2S1 TGM2 JAG1 ANPEP EPS8 AHCY PSEN1 RPL14 EPRS1 CMTM6 SNAP29 EHD4 SEC22B PANX1 FERMT1 CD276 SLC35F2 PSMC2 CANX EIF3CL CLMP SLC39A14 TFRC EIF3L CPNE3 SERPINC1 SUPT6H PLPP3 TGFBR2 AP1S1 TSPAN6 HSPH1 RAB8B ANXA1 SDCBP STARD3NL PSMC6 TM9SF4 RPL4 CAD CD47 UBA1 NT5E TMEM165 SLC16A3 SNAP23 CNTN1 GLRX3 ADAMTS13 VDAC2 PDCD10 COL1A1 DCD THBS1 SCAMP3 RHOA HSPB1 NAPA LIN7C CLDN4 HGFAC SERINC1 CSNK1G3 ERGIC3 CDSN PTPRJ SPRY2 SLIT2 ATP5F1B MUC2 HPCAL1 ERGIC1 STXBP2 SLC7A5 NECTIN2 LTF DDOST TSG101 ADAM10 EFTUD2 SNX17 HAS3 SLC5A6 APOB PFDN2 PGK1 MVP PRG4 CDH11 LAMB3 RAB1B RAB10 PSMA6 RAB2A GNAS SLC44A1 RPS2 AHCYL1 HSPG2 RRAS2 SLC1A3 TAX1BP1 STX10 CALM1 ITIH3 ACTR1A DSG1 TLN1 RAP2B ATP1B3 TM7SF3 ADIPOR1 SFN LNPEP KCTD12 NDFIP1 RPL6 CHIA CTNNB1 ANXA11 GIPC1 ALCAM TMED5 STX12 LEPROT PSMB6 SERPINE1 APLP2 SLC35B2 MVB12A DARS1 MFSD1 PSMA1 IHH SLC12A4 CHMP1A S100A11 GOSR1 STAM2 KRT77 ST3GAL1 ANXA4 EHD1 RUVBL1 SPTLC1 LAMC1 PAICS TMC7 PGM1 LSS ASAP2 SLC43A1 ACTR3 IL6ST STOM ENDOD1 CS SPNS1 THBS4 PVR YES1 QSOX1 RAP1B XRCC6 PTPN23 CAPZA1 PI4K2A AARS1 STX7 PLAT TMED4 FCGBP S100A14 ITGB3 LGALS3 SERPINF1 SHBG RPN1 CD81 DCBLD2 C5 GC CCT2 LDLR RNF24 PTPRF SMPDL3B BSG KIF20B RPL18 MCAM CCT8 XPO1 STAM IMPA1 H2BC12 CLN3 EEF1A1 ZDHHC20 GSN PACSIN3 CLU TOM1L1 EPHA2 FTL CBR1 CAT CLDN11 CLIC1 LAMA3 SYS1 APOA1 ST3GAL4 NPTN LAMP2 LMAN2 PRPS1L1 CD59 WDR45B PPT1 PKM WBP2 PLEC COL6A2 RPS3A LDHA ACOT7 APOA4 TAGLN2 ITCH RER1 PSMA3 RAB35 YWHAB DLG1 VAT1 SRC GGH TPCN1 PGRMC1 SRGAP1 PLXNA2 RRAS PCNA WDR48 HLA-A NPC1 PRKDC GOLM1 SLC6A8 YKT6 VPS28 VAMP8 RDX PSMD11 HNRNPU GDI2 ADAM9 VPS4B DHCR24 YWHAG GLB1 H3-7 HSPA13 POSTN SPINT2 VARS1 C7 RPS16 SLC20A1 SFT2D2 CD55 VCL SERPINE2 TMC6 GSTP1 SERPINA10 MDH1 UBB RPS8 ITM2B GNS FLG2 TNC CAND1 ATRN BROX ALDOA IST1 TOLLIP LAPTM4B COPA EEF1D APEH SCARB1 UBTD2 SEPTIN11 CHMP5 FAM234A CHMP2A ATP2C1 MDM2 ATP5F1A SCAMP2 MSN FLOT2 THOC6 CD9 RPS4X SCRIB PPIA TMED2 RPL26L1 SLC49A4 HSPA8 PROM2 CSTB RACK1 NOTCH3 IPO7 PDIA6 SLC38A1 COL6A1 CLDN3 ANXA7 RPS9 PLD3 SOD1 GNAI2 CORO1C CLDND1 AZGP1 ITIH4 TMEM192 PRDX2 RAB18 SCAMP1 CPD FBLN1 LSR CHIC2 NSFL1C UBE2M FERMT2 FLVCR1 GPC4 KRT9 STXBP3 NRP1 GAPDH SLC1A4 MMP14 SDC2 IGSF8 RPS6 PELP1 ALB NUDC BCAP31 PRPF8 HSPA5 CAPG GPI GNB1 VCAN AGRN CAPNS1 SLC2A1 TKT STX4 ZDHHC5 PFN1 CD44 FARP1 TNFRSF21 CTSD ACAN ATP6V0D1 FAM3C LOXL2 LORICRIN PLOD1 ATP6V1B2 HNRNPH1 NID1 NAP1L1 TXNRD1 ITGA2 ALDOC VPS37B GNA11 LRRC8E RPS18 CD46 RPSA ARF3 CPNE1 HBA2 GLIPR2 MUC1 GRB2 ITGA1 PSMA5 ORAI1 RPL7 CLIC4 C9 SCARB2 ERGIC2 SRI CCT7 SLC39A1 H2AC6 RTN4 DNAJA1 RP2 PRSS3 PCYOX1 SERPINA1 AP1B1 PRDX6 MYH1 SNX27 PLAU EFNB1 PTBP1 SLC43A3 PIP4P1 MUC4 ESYT1 FLNA SNRNP200 MOB1B SEMG1 VTI1B MARCKSL1 PYGB PLP2 GBA1 LCAT APP PPP1CC PROCR CCT4 TMEM184B VTA1 KRT1 TMED10 LAMTOR4 ICAM1 RPLP0 B4GAT1 ABCC1 TCP1 RALA YIPF4 FIS1 SLC38A2 TTYH3 PEBP1 UBE2N HBB ARRDC1 MITD1 PRMT1 COL3A1 CCT5 CAV1 CKAP4 DYNC1H1 FSCN1 CDC50A ATP2B1 LAMA5 CROCC CCT6A ANXA3 STUB1 CYRIB SLC16A1 EPS8L3 PHGDH TMED7 GPRC5B EEF1G ATP6V1A TXN ITIH1 MYO1C NIBAN2 BAIAP2L1 SLC29A1 KPRP COL6A3 GLG1 COMP SH3BGRL3 LGALS3BP KIRREL1 PDCD6IP MGRN1 PLAUR BASP1 PLTP MYL6 AP2A1 PSMB4 BPNT2 SSR4 COPB1 ITIH2 FKBP4 TARS1 PLG ACLY MYADM MAL2 FUT8 PODXL LYZ HSP90AB1 HSPA4 CHP1 XPOT PABPC1 SYNGR2 FKBP1A MBOAT7 NDNF GANAB TMEM87A VAMP3 MVB12B GLMP FABP3 EIF4A3 SLC2A3 PRDX1 HSPA9 IQGAP1 SAR1A RNF149 LYN RAB22A PEF1 PSMB5 JAM3 TUBB OLFM4 ABCE1 TSPAN3 PKP1 COL4A2 KRT78 ITM2C YWHAE ECE1 ACTB PLSCR3 PRKAR1A PSMD3 F2 UBE2V1 NCKAP1 DSC1

Column: mmc1.xlsx-Table_S4-Unnamed_3
Genes (944): SNX17 TCP1 CEACAM5 PLOD3 CFL1 NME2 PRDX1 RER1 PLSCR3 VARS1 KRT18 GIPC1 SLC35E1 ABCC1 RPL13A COL3A1 RALA PDIA3 ITIH2 HNRNPU AHCY STX3 CRABP2 TPCN1 REEP6 C5 SSR4 COL6A1 RPSA PROCR EGFR CKM AP2B1 SLC5A3 LAMC1 PYGB HRAS ITGA6 CDH11 TMEM92 PIP4P1 PARK7 FSCN1 PTGFRN TGFBR2 TTN MUC5B FABP4 CLIC1 SLC2A1 ALDOA SCAMP3 GANAB CPNE8 TMEM184B TMED2 RPN2 PSMA3 ATP5F1A ATP1B3 SYNGR2 STUB1 LEPROT COMP XPOT CPD PPIA FGA CHIC2 SLC43A3 RAB21 PYGL UBE2M PEF1 NECTIN2 RABAC1 PSMD11 FABP3 CD63 RPS9 PLXNA1 TNFRSF10A SLC4A2 PSEN2 VCAN RDX FLVCR1 SLC35A1 PSMA6 FAM3C CCT6A SUPT6H AGTRAP LSS RHOG MVB12B DNAJB2 GNAI1 VPS28 DSG1 SEPTIN11 HSPA9 SERINC1 F5 CDSN HSPG2 CTSD DNAJC5 PLPP3 MPZL1 ERGIC3 LYZ HBB CAPG CPN1 TMED9 PROS1 MARCKSL1 TKT RAP2B RAB11A LSR LCP1 GABARAPL2 APOA4 CLDN4 TNFRSF10B LAPTM4B GLA GOT1 EPHB4 CMTM6 ANPEP STAM2 TUBB NCSTN MDH1 DIP2B FBLN1 TMEM192 AHNAK PSEN1 EIF4A3 HGFAC HLA-B SRPX GNA11 HSPD1 GNA13 NRSN2 TLN1 TSPAN9 IQGAP1 LORICRIN SVIP CLDN3 SDC1 ITGB4 CAPNS1 NME1 RPS4X VCP DPP4 APRT PSMD3 TSPAN13 LDLR SEMA7A TMEM59 PRSS3 ATRN GOLM1 P4HB SLC23A2 CDC50A LAMB3 ANXA6 FIS1 LTF SERPINE1 RPL4 M6PR PGK1 SUPT16H SERPINA1 RAB11B EFTUD2 TMEM248 UBE2N ABCE1 AHSG ITGB3 EIF3F STX8 PSMA4 CHMP1A SCPEP1 DCD VTI1B PSMB4 STX10 APOB ATP6V0D1 VAMP3 PLA2G7 H2AC6 VCL CCT2 ALDH1A3 EVA1A COPA RAB9A STAM BNIP3L MYOF HGS PZP RPS3A RPS26 RAB8A CLDN11 ARRDC1 PI4K2A PROM1 KRT14 VPS4B MUC2 KRT6A RAP2C PGM1 DNAJA1 EPRS1 HSP90AA1 RAB5B CAPZA1 CAPZA2 KIF20B SLIT2 YES1 RAP1B GPRC5C ENDOD1 ATP5F1B ERGIC1 ITGB6 RHOA PDIA6 NDFIP2 RAB6A CD55 LAMA5 EZR ACTN1 TPBG SYNE2 MCAM GRB2 GPRC5A RAB18 TSPAN6 SCARB1 ITGA3 SFT2D2 ALB GJC1 DPEP1 TMC6 DHX9 SLC43A1 PABPC4 ATP2B1 ARHGDIA MBOAT7 BASP1 SURF4 KRT9 B2M SHBG ARF4 COPS3 EPCAM SLC1A3 SH3BGRL3 DARS1 CLIC4 ESYT1 ATP1B1 VTA1 LRP10 SFN VDAC2 GPC6 TMEM165 AGRN RPS18 GNAI2 AP1B1 GC CHP1 DNAJA2 YWHAQ ANXA7 TOM1 PRDX4 COPB1 PLAUR THBS1 STXBP3 TGM3 TTYH2 VAT1 SEC22B C9 PDCD6IP HSPA5 XPO1 KRT8 PLAT SLC29A1 KRT2 PACSIN3 RRAS2 TNC GPRC5B CCT8 SCARB2 CALR CD47 FABP5 PSMD13 GPC1 TALDO1 CAB39 AP2A1 CSTB EPHB3 PRMT1 EEF1D PTPN23 CLDND1 HSPA4 ATP1A1 KPRP CACNA2D1 FKBP4 KRT5 NSFL1C LAMP1 RACK1 CHMP5 KRT1 EHD4 TARS1 TFRC VPS37B STXBP1 TMED1 CAV1 VANGL1 B4GAT1 TFG SERPINF1 MFGE8 ADGRE5 MUC5AC RPS16 EEF2 NDFIP1 SLC12A2 KRT19 PHGDH CCT3 ATP9A TNIP1 CLSTN1 GOLGA7 VPS35 ACTN4 GLMP TM9SF3 ITGA1 RUVBL2 IGF2R TACSTD2 AZGP1 PTPRA PSMC5 CD9 SLC38A1 ATP1A3 YWHAB CANT1 ASAP2 CAT CKAP4 CSNK2A1 ACAN RHOF DCBLD2 PSMC6 CDCP1 GLRX3 FTH1 PSMB2 CD81 PLOD1 CLN3 TMED5 FLNC TXN PAICS ITIH3 PKM CLEC11A NAMPT ITGA2 MVB12A GFPT1 EEF1A2 SLC1A5 SEC23B LMAN1 SLC16A1 GARS1 TMEM63A PSMA7 FLG2 EIF3B APLP2 ANXA1 ITCH GDI2 NHERF2 DYSF GNG12 TPI1 APOE NRP1 THOC6 GOSR1 HSP90AB1 SDC4 ARL6IP1 ACTB TINAGL1 GAA CPNE1 GLG1 KRT78 ADAM15 TAGLN2 FN1 GNB1 TMEM87A TNFRSF21 DHX15 RAC1 TAX1BP1 KRT16 YIPF4 KPNA2 APOA1 SYS1 HLA-A SNX3 UBA1 PRPF8 UBE2V1 RTN4 PTGS2 EHD1 FTL CLTC SLC35F2 TJP1 EIF2S1 PRSS1 PLAU CD44 BROX LMAN2 LPAR1 ORAI1 PSMB5 FASN RPL7 DAG1 RAB5C TUBA4A CHMP1B CBR1 ANXA11 RSU1 CCT7 SLC5A6 STX7 TMC7 EFHD2 GFUS GBA1 ZDHHC5 OCLN SLC20A1 LGALS1 MVP CANX CHMP2A TM9SF4 STX2 TMEM185B ATP6AP2 EPS8L3 RPL26L1 TM9SF2 ITGB1 IL6ST ITIH1 FLNA THBS4 PTPRF LDHB SPINT2 HSPB1 S100A14 PNP PARP4 RAB10 EIF3L CNTN1 HYOU1 ST3GAL4 RNF24 ITM2C APEH CCT5 NAPA SQSTM1 PSMA1 SNAP29 CD46 MET APMAP DSG2 NQO1 CTNND1 SERPINE2 LGALS3BP PTPRK PLEC NEDD4L MYO1C CD276 TM7SF3 CCNY SCAMP4 RPS8 FGB SLC38A2 NCKAP1 PXDN LCAT RAB14 IST1 TSPAN5 PRDX2 PPP1CC CS LAMTOR1 CA9 TMED4 ARL6IP5 AIDA SLC7A5 CROCC RAB2B IPO5 RAB4A CHMP4B CDH6 PGD NT5E SLC7A1 H3-7 CSNK1G3 LNPEP CAD RAB1B GLIPR2 DHCR24 LRRC8E PSMD2 EFNB1 KRT77 SERPINC1 ANTXR1 FKBP1A TOLLIP CSE1L TMEM9 ACLY SERPINH1 EPHA2 SNAP23 GPI PPP2R1A DMBT1 TMED10 ACTR1A WDR45B CYRIB STARD3NL HSPA8 CNP WDR18 COPG1 ATP2C1 LGALS3 YKT6 ARPC4 ERGIC2 CLU RAB35 JAG1 ATP6V1B2 SLC30A7 CHMP6 GNB2 MYL11 PLTP VTN PODXL PFN2 TOM1L1 PRNP ZDHHC20 CD59 LYN AARS1 SLC35B2 RPL18 PLD3 SRC DSC1 SLC38A12 KCNMA1 S100A16 RNF149 VPS4A LAMP2 RPS3 G6PD PRDX6 NPEPPS FCGBP HSPA13 H1-4 DSP ANXA5 LAMB1 TSPAN4 XRCC6 STX4 RAB8B RAB7A MBLAC2 KRT6B RRAS NEO1 JUP PRKAR1A PVR PLOD2 SPTLC1 WDR48 HAS3 PSMC3 ANXA3 CLDN5 MYL6 SLC6A8 YWHAZ NID1 MAL2 DLG1 PFN1 CLMP RPN1 CORO1C ANXA4 COL6A2 HBA2 GABARAPL1 SEMG1 HSP90B1 PDCD10 EFEMP1 POSTN PTX3 SCRIB NPC1 ATP6V1E1 C4A PELP1 QSOX1 MDM2 STXBP2 GAPDH KRT7 RUVBL1 GLB1 H3C13 VPS25 SYPL1 GLT8D1 ATP6V1H PEBP1 S100A6 SRI STX12 NIBAN2 LAPTM4A HAPLN1 RPLP0 TUBB4B PCNA SLC16A3 SAR1A BCAP31 ACP2 HSPA2 SLC12A4 ANXA2 ST3GAL1 GDI1 GOLIM4 F11R EIF4G1 IPO7 ADGRL2 PPP2CA MAN1A1 MYL1 CTNNB1 RALB KCTD12 TXNRD1 EPHB2 YWHAG C3 ENO1 RAN RFTN1 OLFM4 TMEM106B ATP6V1A GNS PGRMC1 NPTN APOC3 PPT1 YWHAH PTTG1IP LDHA RAB2A BNIP3 SERPINA10 FARP1 ITGAV CDK1 ADIPOR1 FGG RAB1A GSTP1 SEC24C PTBP1 SERPINA7 SDCBP PSMC2 S100A10 KRT10 AHCYL1 AHSA1 ACTR3 YWHAE WBP2 BZW2 MFSD1 EEF1G TSPAN3 SLC49A4 GJA1 PSMA2 ENPP4 AFP SCAMP2 GNAI3 PLXNA2 GGH MYH9 EPS8 ITIH4 PLP2 CD320 APH1A TTYH3 RPL14 SLCO4A1 ADAM9 PSMC1 STOM FLOT2 MUC4 AP1S1 PSMA5 EIF2S3B FERMT1 HSPH1 TGM2 PROM2 DDOST FERMT2 JAM3 ECE1 KPNB1 S100A11 ICAM1 MARCKS SLC29A2 YIPF3 SLC44A1 PSMB6 BAIAP2L1 BSG PLS3 ODF2 SOD1 HPRT1 SLC19A1 RAB5A PKP1 SCAMP1 CD151 LAMA3 EIF4A1 KRT17 RPS6 TRPM4 FLOT1 GSN BPNT2 PDCD6 CYFIP1 PFDN2 CPNE3 HRNR TMEM179B ARG1 APP SERPINF2 RP2 HPCAL1 RAP1A MMP14 PGAM1 CAND1 ALCAM COL12A1 ITGA5 PLXNB2 NAP1L1 HSPA6 ADAM10 VAMP8 MITD1 IGSF8 SLC16A7 SLC1A4 PACC1 VAMP7 SPTBN1 RAP2A TSG101 ALDOC COL6A3 MYADM RAC2 CFL2 HNRNPH1 IMPDH2 DYNC1H1 SIRPA TMED7 ATP6V0A2 SLC44A2 TPD52L2 ACTG1 NRAS SNRNP200 LAMTOR4 MTHFD1 MUC1 HLA-C ADGB FAM234A CLDN12 SDC2 ITM2B SPNS1 PLG RPS2 TMEM51 PANX1 FUT8 MSN CCT4 PTPRJ KIRREL1 SMPDL3B SPRY2 GALNT2 TUBA1C CDC42 IMPA1 TMBIM1 SNX27 ALDH9A1 NDRG1 A2M LIN7C TSPAN15 ANTXR2 STX6 NUDC SLC3A2 SLC39A1 SLC39A14 GNAS RAB22A MGRN1 ACOT7 PSMB1 PRKDC MAP4K4 VIM

Column: mmc1.xlsx-Table_S5-Unnamed_3
Genes (477): NPEPPS NPC1 COL1A1 ARL6IP1 CNTN1 A2M MAN1A1 SRI ANPEP CPNE8 LAMA5 QSOX1 PDIA6 CCT8 EIF3L SAR1A CD63 CPNE3 PLAU PTGS2 MITD1 FLG2 RAP1A HLA-C RAB8B GSN TSPAN3 CLU ATP1A3 LGALS3BP PYGB ACTB KRT1 SLC38A2 PLP2 PSMB4 KRT77 APOC3 GLA TLN1 ANXA1 RAB5A TTN RAB2A RAP2B ANOS1 EHD1 SNAP23 IGSF8 CCT4 APOA4 RPL13A SERPINF2 ALDOA TSG101 TTYH3 CDC42 MUC5B RHOG CFL2 TPI1 PSEN1 GPRC5A SCAMP3 MVB12A KRT14 F10 MPZL1 SLC39A14 CYRIB CHMP6 PSMC5 HSPB1 FGB RHOA UBE2M CLDN11 PRSS1 SLC29A1 APOE FASN FBLN1 RAB11B ITGB1 LYZ SLIT2 C9 SLC12A2 STX10 DIP2B KRT9 EPHB2 EIF2S1 CCT2 RPS2 STX4 VANGL1 SLC3A2 C4A SERPINA1 ACAN GNAS CHIA S100A6 CS ANXA2 KPNB1 FTH1 MYH9 LMAN1 PLG F5 BNIP3 IST1 AHCY B4GAT1 SYPL1 TACSTD2 PDCD6IP KIRREL1 APLP2 KRT6B PLAT CLTC C5 YWHAG PFN1 TPBG KRT16 TINAGL1 HSP90AB1 SLC2A1 HSP90B1 PLA2G7 UBE2N CSE1L HSPA5 CASP14 THBS4 CDCP1 PSMD3 SCPEP1 PRDX6 GAPDH NDNF TMBIM1 SERPINA10 PZP SFT2D2 APOB ITIH2 SERPINH1 PLD3 FN1 ATP1B3 EFNB1 KRT6A CANX CD151 AHSG EEF2 GALNT2 NID1 GNB2 KRT2 APRT RAB11A LDHB CFL1 CD46 ANXA6 ITGA6 HSPD1 PGK1 ACTN1 AGRN APOH DSP VCP RAB7A SERPINF1 EFEMP1 H3-7 LAMC1 MFGE8 ENO1 SDC1 SLC7A5 TNIP1 NCSTN YWHAE HSPG2 TNFRSF10B SERPINA7 VAMP3 TUBA1C VPS35 IPO5 GNB1 PYGL RPS8 GPC1 SUPT6H ITGA3 VAT1 RAN GNG12 ARF4 PPIA C3 RTN4 RALA UBA1 PGAM1 LDHA ADAM10 SLC43A3 GNAI2 SCARB1 TUBA4A RRAS2 ITGA5 TSPAN4 PRDX2 HAPLN1 GDI2 GC RPL18 COMP PLOD2 GNAI1 HBA2 LTF COL12A1 SHBG CTNND1 TMEM106B EIF4G1 HSPA2 RSU1 GNA13 LAMB1 CTSD FAM3C SERPINC1 TMED2 CSNK2A1 JUP NOTCH3 EIF2S3B HRNR CCNY TUBB4B EEF1G NRP1 S100A11 ALCAM ALB ADAMTS13 SLC39A1 CDSN ILF2 MUC5AC PGM1 COL3A1 PRNP CD44 HGFAC KRT19 TOLLIP GJC1 EZR KRT78 LDLR GBA1 CTNNB1 HSPA6 TSPAN5 TTYH2 KRT5 PLOD1 GPRC5C HLA-B YES1 SLC1A4 H2AC6 RDX EEF1A2 RPSA VTI1B PLTP BSG PGD KRT17 RAB10 HLA-A EPHA2 CPN1 H3C13 MYOF CD81 AFP FLG PTPRF RPLP0 CLIC4 ANTXR2 TCP1 SCAMP4 CLSTN1 PTBP1 SDCBP ITIH4 PXDN NME1 LAMP1 LAMB3 RAB2B PLOD3 COL6A3 VCL ATP2B1 KCNMA1 EGFR RAB1A SLC1A5 ATP6AP2 TFRC CTSC RAP2C IHH CLDN3 BASP1 NDRG1 APP PKM ACTG1 CD276 PDCD6 ITM2C PRDX1 TMEM185B SERINC1 POSTN SYNGR2 SLC29A2 PLAUR VARS1 EPRS1 SLC7A1 CDH11 PI4K2A RAB8A HSPA8 TUBB COL6A1 YWHAZ F11R MDM2 RPL6 IPO7 YWHAQ PTGFRN PTTG1IP EHD4 STX7 DCD ADGRE5 CD9 SLC16A1 SRPX GABARAPL2 RAB5C FLOT1 GNA11 COL6A2 SEC24C TKT KPRP EIF4A1 PSMA3 TAGLN2 LMAN2 CHMP2A TGM2 C7 KIF20B PPT1 GSTP1 ATP1A1 YWHAB SLC44A1 ACTN4 LCAT LAMP2 COL18A1 HSP90AA1 CLDN12 ANXA11 RAB5B PROS1 MCAM SCARB2 PSMD2 RRAS CLDND1 ANXA5 TNC KPNA2 RAB1B KRT10 GDI1 GLIPR2 NME2 IGF2R ATP1B1 CCT5 RAP2A SLC16A3 SLCO4A1 PRG4 RPS3 CD55 VPS37B RAB21 EIF3F CLIC1 GJA1 RAB14 PCYOX1 DCBLD2 ITIH1 TXN PTX3 ICAM1 GNAI3 PRSS3 APOA1 VCAN RAP1B CLDN4 RAC1 ITIH3 RPS16 ITGB3 LOXL2 ANXA7 F2 RAC2 SDC4 EFTUD2 MYADM MUC2 DSG1 GOLGA7 CAV1 TSPAN6 HBB VTN TMED10 SERPINE2 SPINT2 DSC1 COL4A2 ANXA4 GANAB ITGA2 COL1A2 HSPA13 MSN STOM ORAI1 LRP10 FLNC GLG1 THBS1 FLOT2
